Paper: PMC9886283 (part 59 of 238)
Gene lists read by software from the paper's tables and supplementary files (Rummagene). Names were converted to human gene symbols, whatever the organism studied; row order is not kept.

Column: Table1.XLSX-target_module_up_symbol-Unnamed_234
Caption: Click here for additional data file
Genes (2371): A4GALT AAK1 ABCA8 ABCB4 ABCB6 ABCC5 ABCC9 ABCE1 ABHD6 ABI1 ABT1 ACAA1 ACAD10 ACADSB ACAT2 ACBD3 ACBD4 ACIN1 ACKR3 ACOT11 ACP1 ACSF2 ACTL6B ACTN3 ACTR10 ACTR1A ACTR2 ACTR5 ACYP2 ADAM10 ADAM11 ADAM8 ADAMTS6 ADAMTS9 ADAMTSL3 ADAT1 ADCY3 ADCY9 ADGRB1 ADGRB2 ADGRE5 ADGRF5 ADGRG1 ADI1 ADO ADORA1 ADORA2B ADTRP AFF4 AGAP1 AGL AGO3 AGPAT1 AGR2 AHCYL2 AIF1 AIMP2 AK1 AK4 AKAP1 AKAP10 AKAP3 AKAP7 AKAP8 AKR1A1 AKR1B10 AKR1C2 AKR1C3 AKR7A2 AKTIP ALAS1 ALCAM ALDH1A1 ALDH1L1 ALDH3B1 ALDOC ALG5 ALKBH1 ALKBH4 ALOX5 ALPK3 AMD1 AMDHD2 AMOT AMPD1 ANAPC15 ANAPC5 ANGEL1 ANGPTL2 ANKH ANKMY1 ANKRD10 ANKRD11 ANKRD26 ANKRD46 ANKRD6 ANO1 ANO10 ANO2 ANO3 ANP32B ANXA3 ANXA6 ANXA9 AOC3 AP1AR AP1G1 AP1G2 AP1S2 AP3B1 AP4E1 AP4M1 AP5M1 AP5Z1 APBA2 APBB2 APEH APLP1 APOBR APOL2 APPBP2 APPL2 AQP7 AR ARAP2 ARAP3 ARB2A ARHGAP12 ARHGAP19 ARHGAP22 ARHGAP44 ARHGAP45 ARHGDIG ARHGEF15 ARHGEF17 ARID4B ARID5B ARL14 ARL4C ARL6IP1 ARL6IP4 ARL6IP5 ARMC6 ARMC9 ARMCX4 ARMCX6 ARPC1A ARPC1B ARPC2 ARPC5L ARPP19 ARRB1 ARRB2 ARSA ASB1 ASF1B ASGR1 ASNS ASPHD1 ASXL1 ATAD2 ATAT1 ATF3 ATF4 ATF5 ATG4A ATP1A1 ATP1B2 ATP2B2 ATP2B3 ATP2B4 ATP2C1 ATP5F1A ATP5MC2 ATP5MJ ATP6V0B ATP6V0E2 ATP6V1D ATP6V1E1 ATRAID AUNIP AURKA AXIN1 AZIN1 B3GAT1 B3GNT3 B4GAT1 BAAT BACE2 BAIAP3 BAK1 BANF1 BATF BAZ1A BAZ2A BAZ2B BBLN BBS9 BCAP31 BCKDHB BCL6 BCLAF1 BDH2 BFAR BFSP1 BGN BHLHE40 BICD1 BICRA BIRC3 BIRC5 BLCAP BLK BLMH BLTP2 BLVRA BMI1 BMP4 BNIP3L BOLA1 BORCS6 BPHL BRAP BRD1 BRD2 BRD3 BRD3OS BRD8 BRINP1 BRPF1 BRSK2 BRWD1 BST2 BTBD2 BTN2A1 BUB1 BUB3 BUD23 BZW1 C17orf75 C1D C1GALT1 C1S C1orf116 C1orf159 C1orf216 C1orf50 C1orf54 C2CD2L C2CD3 C2orf42 C3orf52 C5 CA4 CA6 CA8 CACNA1H CACNA1I CACNG2 CACNG3 CACYBP CADM1 CADM4 CALCOCO1 CALM3 CALU CAMK1D CAMK4 CAMKV CAMP CAMTA2 CAPN7 CARD10 CARD9 CARS1 CASC3 CASK CASP5 CASP7 CASP9 CASQ1 CASQ2 CAST CASZ1 CBFB CBLB CBS CBX7 CBY1 CCDC134 CCDC186 CCDC81 CCDC91 CCDC92 CCDC93 CCK CCNA1 CCNA2 CCND1 CCNE1 CCNF CCNG2 CCNT1 CCP110 CCPG1 CCRL2 CCS CCT6B CCT7 CD14 CD164 CD1A CD226 CD247 CD2BP2 CD320 CD34 CD36 CD52 CD55 CD59 CD72 CD74 CDC123 CDC25A CDC34 CDC42 CDC42EP1 CDC42EP2 CDC6 CDCA3 CDCA4 CDCA8 CDCP1 CDH1 CDH13 CDH2 CDH22 CDK1 CDK10 CDK17 CDK2AP1 CDK5RAP2 CDK6 CDKL3 CDKN1A CDKN2B CDKN3 CDON CEBPD CEBPG CEBPZ CELSR1 CELSR2 CELSR3 CEMIP2 CEND1 CENPE CENPF CEP295 CEP57 CEP70 CEPT1 CERK CES1 CFAP20 CFAP410 CFAP74 CGRRF1 CHCHD3 CHD1 CHD5 CHEK1 CHEK2 CHMP3 CHMP4A CHMP6 CHN1 CHP2 CHPF CHPF2 CHPT1 CHST1 CHST3 CHST7 CHTOP CIB2 CIITA CILP CINP CIRBP CISD1 CKMT2 CLCA2 CLCC1 CLCF1 CLCN6 CLDN18 CLEC2B CLEC5A CLIC2 CLINT1 CLK3 CLN3 CLN8 CLNS1A CLPX CLSTN1 CMA1 CMC2 CNDP2 CNKSR1 CNNM2 CNNM4 CNOT4 CNOT6 CNOT9 CNP CNPY3 CNTRL COA1 COA3 COA7 COBLL1 COG4 COL13A1 COL1A2 COL4A2 COL4A6 COL5A3 COLEC12 COMP COPB2 COPS6 COPZ1 COQ10B COQ3 COQ9 CORIN CORT COX11 COX15 CPED1 CPLANE1 CPLX2 CPNE1 CPNE6 CPQ CPSF6 CPTP CPVL CRB1 CREB3 CREBL2 CREG1 CRELD1 CREM CRH CRHR1 CRIP1 CRIP2 CRYM CRYZ CRYZL1 CSDC2 CSDE1 CSE1L CSGALNACT1 CSNK2A1 CSNK2A2 CSRP1 CST3 CSTA CTF1 CTNND2 CTR9 CTRL CTSC CTSG CTSH CTSL CTSO CTSS CTTN CUL7 CXCL1 CXCR4 CYB5R1 CYB5R3 CYBC1 CYFIP2 CYP1B1 CYP2D6 CYP46A1 CYP4F11 CYP51A1 CYP7A1 DAD1 DAPP1 DARS1 DARS2 DAXX DAZAP1 DBF4 DCAF17 DCHS1 DCLK2 DCTN3 DCTPP1 DCUN1D2 DCUN1D4 DCX DDA1 DDB2 DDIT3 DDIT4 DDO DDR1 DDT DDX10 DDX19A DDX23 DDX24 DDX31 DDX42 DDX46 DDX54 DDX56 DDX6 DECR1 DENND2B DENND3 DENND5B DENND6B DESI1 DFFB DGCR8 DGKI DHCR7 DHDDS DHRS7 DHX29 DHX58 DIAPH2 DIMT1 DIPK2B DIRAS2 DKC1 DKK3 DLD DLEC1 DLGAP1 DLGAP5 DMAC2L DMTF1 DMTN DNAAF1 DNAAF5 DNAJB5 DNAJB9 DNAJC1 DNAJC13 DNAJC2 DNAJC22 DNAJC24 DNAJC28 DNAJC3 DNAJC9 DNAL4 DNASE1L3 DNASE2 DNM1 DNMBP DOCK3 DOK5 DOLK DONSON DOP1A DPF2 DPH2 DPM1 DPP4 DPYSL2 DRAP1 DRC3 DSC1 DSCC1 DTX3 DTYMK DUS1L DUSP14 DUSP2 DUSP22 DUSP3 DUSP4 DYM DYNC1I1 DYNLRB1 DYRK3 DYSF E2F2 E2F4 EAPP EBAG9 EBI3 ECHS1 ECPAS ECT2 EDA EDC3 EDF1 EDIL3 EED EEF1D EFHD2 EFR3B EGF EGFR EGR1 EHD4 EIF2S1 EIF3B EIF3L EIF3M EIF4B EIF4EBP1 EIF4G3 EIF5A2 EIPR1 ELAC2 ELMO1 ELOA ELOVL6 EMC1 EMC8 EMP1 EMP3 ENDOG ENGASE ENO1 ENO2 ENSA ENTPD7 EP300 EPB41L2 EPHA2 EPHA3 EPHA4 EPHA5 EPHB2 EPHX2 EPRS1 EPS15 EPS8L1 ERAP1 ERAP2 ERBB4 ERCC3 ERCC5 ERN1 ERO1A ERP29 ESPL1 ESRRA ETF1 ETFB ETS2 ETV3 ETV6 EVI2A EVL EXOSC9 EXPH5 EXTL3 EYA1 EZH2 EZR FADS1 FADS2 FADS3 FAF2 FAIM FAM120A FAM13A FAM149B1 FAM171A1 FAM20B FAM216A FAM32A FAM8A1 FANCC FAS FBN1 FBXL12 FBXO11 FBXO2 FBXW11 FCER1A FCGR2C FDPS FDX1 FDXR FEN1 FEZF2 FFAR3 FGD1 FGD6 FGF12 FGF13 FGF14 FGF5 FGF7 FGFBP1 FGFR3 FGR FH FHOD3 FIS1 FKBP14 FKBP1B FKBP3 FLG FLNB FLOT2 FLRT1 FMNL1 FOSL1 FOXE1 FOXF2 FOXJ3 FOXL2 FOXN1 FOXO3 FOXO4 FOXRED2 FPR3 FRAT2 FRMPD4 FRS2 FRY FSD1 FTO FTSJ3 FUCA1 FUT3 FUT9 FXYD7 FZD10 FZD5 FZD7 GAA GAB1 GABBR2 GABPB1 GABRA1 GABRA4 GABRB1 GADD45A GALE GALNT1 GALNT11 GALNT6 GAPVD1 GAR1 GAREM1 GARRE1 GASK1B GATA2 GATD3 GBP2 GCDH GCK GDAP1 GDE1 GDF10 GDPD3 GDPD5 GEMIN4 GET1 GFOD1 GFUS GGA2 GIMAP6 GJB3 GLI2 GLRX GLT8D1 GLT8D2 GLUL GMDS GMEB1 GMIP GMPPA GMPR GNA15 GNG13 GNG5 GNL3 GNPDA1 GNRH1 GOLGA4 GOLGA8H GOLM1 GOLT1B GPATCH8 GPBP1L1 GPC1 GPER1 GPHN GPI GPKOW GPLD1 GPM6B GPNMB GPR153 GPR162 GPR176 GPR63 GPRASP1 GPT GREM1 GRIA4 GRIK1 GRIK4 GRIN1 GRK5 GRM1 GRM5 GRPEL1 GSE1 GSS GSTM3 GSTO1 GSTZ1 GTPBP2 GTPBP8 GUCY1A1 GUCY1B1 GYG1 H1-2 H2AC25 H2BC21 H2BC5 H2BC9 HABP4 HAND2 HAUS4 HAX1 HCCS HDAC5 HDAC6 HDDC2 HDHD5 HEATR3 HEATR6 HECTD3 HERC6 HERPUD1 HES1 HGF HGSNAT HHEX HIF1A HIF1AN HIGD1A HINT1 HIPK1 HIPK2 HK3 HLA-C HLA-DMA HLA-DQB2 HLA-DRA HLX HMGA1 HMGB1 HMOX1 HNMT HNRNPA2B1 HNRNPD HNRNPF HNRNPU HOMER1 HOXA2 HOXA5 HOXC5 HOXC6 HP HPCA HPCAL1 HPGDS HPS4 HPSE2 HR HRH3 HS2ST1 HS6ST1 HSBP1 HSD11B2 HSD17B10 HSD17B11 HSD17B14 HSD17B6 HSD17B8 HSDL2 HSF4 HSPA4 HSPA6 HSPB6 HSPBP1 HSPD1 HYAL4 HYOU1 ICAM1 ICMT ICOSLG ID2 IDE IDI1 IDUA IER3 IFIT2 IFIT3 IFT52 IGBP1 IGF2BP2 IGF2R IGFBP3 IGHMBP2 IGSF6 IKBKB IKZF2 IL10 IL10RA IL13RA1 IL18RAP IL1B IL1R1 IL1R2 IL20RA IL23A IL33 IL33R IL6 IMP3 IMPA2 IMPDH2 INCENP ING2 INHBB INPP1 INPP4B INPP5E INSM1 INSR INTS1 INTS3 INTS9 INVS IPO13 IPO5 IPO8 IQSEC2 IRAG2 IRF1 IRF7 IRX4 IRX5 ISG15 ISG20 IST1 ITGA1 ITGA6 ITGB1BP1 ITGB3BP ITGB4 ITGB5 ITPKA ITPKC ITSN2 IZUMO4 JADE1 JADE2 JAM3 JARID2 JCAD JCHAIN JUNB KALRN KANK2 KANK3 KANSL1L KANSL2 KARS1 KATNIP KCMF1 KCNA1 KCNA5 KCNC1 KCNC4 KCND2 KCNE4 KCNH6 KCNJ4 KCNJ6 KCNJ9 KCNK1 KCNMB2 KCNN4 KCNQ1 KCTD13 KCTD14 KCTD5 KCTD9 KDELR2 KDELR3 KDM4D KDM5A KDM5B KDM6A KDM6B KHDRBS1 KHDRBS3 KHNYN KIAA0319 KIAA0513 KIAA0753 KIF14 KIF17 KIF20A KIF23 KIF3C KIF5A KIT KLC2 KLF13 KLF3 KLF4 KLHL21 KLHL24 KLHL25 KLHL9 KLK1 KLK10 KLK7 KLRB1 KLRD1 KNTC1 KPNB1 KRCC1 KRR1 KRT10 KRT23 KRT7 LAGE3 LAMA3 LAMB1 LAMB3 LAMB4 LAMC2 LARP6 LARS1 LATS1 LBR LCN2 LCOR LDLR LGALS2 LGALSL LGI1 LGMN LHCGR LHFPL6 LILRB2 LIMD2 LIN37 LINS1 LIPA LMBR1L LMO1 LMOD1 LMTK1 LONRF3 LPCAT4 LPGAT1 LPL LRBA LRP10 LRP12 LRP2BP LRP8 LRRC1 LRRC20 LRRC32 LRRC40 LRRC47 LRRC59 LRRN2 LSM1 LSM2 LSM4 LSM6 LSS LTB LTB4R LTF LUC7L2 LUZP2 LY6E LYN MACROD1 MACROH2A2 MAD2L1 MAFF MAG MAGEL2 MAGI2 MAGOHB MALL MAMLD1 MAN2B1 MANBA MANEA MAP1LC3B MAP2K2 MAP2K5 MAP3K1 MAP3K4 MAP3K7 MAP3K8 MAP4 MAP7 MAPK11 MAPK8 MAPK8IP1 MAPK8IP2 MAST2 MAST3 MAU2 MBD1 MBD2 MBNL1 MBNL2 MBTPS1 MCAM MCCC1 MCF2 MCM6 MCOLN1 MCUR1 MDC1 MDH1 ME2 MECR MED1 MED12 MED13L MED17 MED20 MED22 MED25 MED28 MED9 MEIS2 MELK MEPCE METTL18 METTL22 METTL5 METTL8 MEX3D MFAP1 MFAP4 MGAT3 MGRN1 MIA2 MIA3 MID2 MILR1 MINDY1 MINPP1 MIS18A MITF MKI67 MKRN2 MLH3 MLYCD MMP1 MMP3 MMUT MNAT1 MOB3B MOK MORC2 MPHOSPH8 MPZL1 MR1 MRAS MRNIP MROH7 MRPL11 MRPL12 MRPL20 MRPL28 MRPL3 MRPL34 MRPL39 MRPL42 MRPL49 MRPS11 MRPS16 MRPS33 MRPS7 MS4A2 MSH2 MSL1 MSMO1 MSR1 MSRB2 MTAP MTCL1 MTDH MTFR1 MTHFD1 MTHFD2 MTM1 MTMR2 MTRF1 MTX2 MXRA8 MYBL1 MYBL2 MYC MYCBP MYCBP2 MYCT1 MYH7B MYL4 MYO10 MYO1D MYO1E MYO6 MYO7A MYO9B MYOZ2 MYRIP MYT1 N4BP1 NAA16 NAAA NACA NAE1 NAGPA NARF NAV2 NBR1 NCAPG NCAPG2 NCAPH NCF4 NCKAP1 NCOA2 NCSTN NDNF NDRG3 NDST1 NDST3 NDUFA3 NDUFB5 NEB NECAB2 NEK11 NEK4 NELFA NENF NETO2 NFATC2IP NFATC4 NFE2 NFE2L2 NFKB2 NFKBIB NFKBIE NFX1 NFYC NHLH1 NHP2 NIPA2 NISCH NIT2 NKIRAS2 NKX3-1 NLRP1 NLRP2 NLRP3 NMD3 NME3 NME4 NMU NNT NOD1 NOD2 NOLC1 NOS3 NOSIP NOTCH1 NOTCH4 NPC1 NPEPPS NPM1 NPR2 NPR3 NPRL2 NPTXR NPY NQO2 NR1H2 NR2F2 NR5A2 NRDE2 NRG2 NRGN NRIP2 NSF NTAN1 NTAQ1 NTSR2 NUBPL NUCB2 NUCKS1 NUDT9 NUMA1 NUP153 NUP205 NUP37 NUP88 NUP93 NXPH3 OARD1 OAS2 OCEL1 OIP5 OLFML2B OPTN OR10H3 ORAI3 ORC1 ORC3 ORMDL2 OSBPL2 OSBPL9 OSER1 OSGIN2 OXCT1 OXLD1 OXSM P2RX4 P3H2 P3H4 P4HTM PA2G4 PACS1 PACSIN3 PAF1 PAFAH1B1 PAFAH2 PAICS PAK1 PAK5 PALS1 PAN2 PARL PARM1 PARN PARP11 PARP2 PARPBP PATZ1 PAWR PCBP4 PCDH1 PCDH12 PCDHA9 PCDHB11 PCDHGC3 PCGF3 PCK2 PCLO PCM1 PCNT PCSK2 PCTP PCYOX1L PDCD1LG2 PDCL PDE3B PDE6B PDE7B PDE9A PDHB PDIA5 PDK2 PDK3 PDLIM2 PDLIM4 PDS5A PDYN PDZD8 PEA15 PEBP1 PECR PEPD PER1 PERP PEX10 PEX11A PEX16 PFAS PFKFB2 PFKL PGM1 PHC1 PHF1 PHF7 PHGDH PHKA1 PHKG2 PHLDB1 PHTF1 PHYH PI3 PI4K2A PIAS3 PIAS4 PIBF1 PICK1 PID1 PIDD1 PIGG PIGH PIGK PIK3C2G PIK3CD PIK3R4 PIK3R5 PIKFYVE PIM1 PIN1 PIP4K2B PIR PITPNM1 PJA1 PKM PKN1 PKP3 PLA2G12A PLA2G15 PLA2G5 PLA2R1 PLAAT3 PLCB3 PLCD1 PLCH2 PLCL1 PLEC PLEKHF2 PLEKHG6 PLEKHJ1 PLK1 PLLP PLSCR3 PLVAP PLXNA1 PMAIP1 PMF1 PMVK PNKP PNMA2 PNP PNPLA3 PNRC1 POGLUT1 POGLUT2 POLD3 POLD4 POLDIP2 POLE2 POLI POLR1E POLR1F POLR2C POLR2D POLR2G POLR2I POLR3B POLR3D POLR3K POMGNT1 PON2 POP4 POR POT1 POU2F1 POU6F1 PPA1 PPARA PPARD PPARG PPAT PPFIBP1 PPIA PPIF PPIH PPIP5K1 PPM1D PPM1G PPOX PPP1CA PPP1R2 PPP1R3A PPP1R8 PPP2CA PPP2R2A PPP2R3B PPP2R5B PPP3CB PPP6R2 PPWD1 PRAF2 PRAMEF10 PRDM13 PRDM2 PRDX1 PRDX3 PRDX4 PRELP PREP PRICKLE3 PRKAA1 PRKAG1 PRKAG2 PRKAR2A PRKCD PRKCG PRKCQ PRMT1 PRMT2 PRMT5 PROS1 PRPF38B PRPF39 PRPF6 PRPH2 PRR13 PRR15L PRR36 PRRC1 PRRG2 PRRG4 PRSS23 PRSS3 PRUNE1 PSAT1 PSD PSEN2 PSKH1 PSMA3 PSMA4 PSMB3 PSMB6 PSMB7 PSMB9 PSMC1 PSMC6 PSMD10 PSMD13 PSMD3 PSMD9 PSME3IP1 PSMF1 PSORS1C2 PSRC1 PTCH2 PTDSS1 PTGIR PTK2B PTK6 PTP4A2 PTPN12 PTPN4 PTPN6 PTPRB PTPRH PTPRO PTPRR PTPRZ1 PUM2 PUS3 PWP2 PXMP2 PXN PYCARD PYCR1 R3HDM2 RAB11A RAB11FIP1 RAB15 RAB21 RAB31 RAB35 RAB3GAP1 RAB5A RAB6B RABEP1 RABGGTA RACGAP1 RAD17 RAD50 RAD52 RALB RALGAPA1 RALY RANBP10 RAP1A RAPGEF3 RAPGEFL1 RASA1 RASA3 RASA4 RASAL2 RASGRF1 RASGRP1 RASL10A RBBP4 RBCK1 RBFOX2 RBKS RBM15B RBM22 RBM41 RBP4 RBPJ RBX1 RCAN1 RCN2 RCOR1 RDH5 REEP4 REEP5 RELB REPIN1 RER1 REV1 REV3L RFC4 RFK RFNG RFWD3 RFX3 RGS14 RGS19 RGS2 RGS3 RHBDF2 RHCE RHOA RHOBTB1 RHOBTB2 RHOH RIC3 RIC8A RIC8B RIMS1 RIN1 RIOK2 RIPK1 RIPOR2 RIT2 RLF RMC1 RMDN3 RNASEH1 RNASEH2A RNASEL RNF103 RNF146 RNF170 RNF2 RNF208 RNF220 RNF25 RNF31 ROCK2 ROM1 RORC RPA3 RPF1 RPIA RPL11 RPL17 RPL22 RPL24 RPL26L1 RPL27 RPL30 RPL31 RPL36AL RPL39L RPL4 RPL41 RPL6 RPL7 RPLP1 RPN2 RPP30 RPP38 RPRD1A RPS12 RPS14 RPS2 RPS23 RPS25 RPS27L RPS3A RPS6KC1 RPS9 RPUSD2 RRAD RRAGA RRAGC RRP1 RRP8 RSBN1 RSF1 RSU1 RTN3 RUBCN RUVBL1 RWDD2B RXYLT1 RYK S100A11 S100A13 S100B S1PR5 SAC3D1 SACM1L SAE1 SAFB2 SAMD4A SAMD4B SAMD9 SAMSN1 SAP130 SAR1A SATB1 SCAF4 SCAF8 SCAMP2 SCAMP4 SCARB1 SCD SCG5 SCN8A SCNN1D SCRN3 SCYL3 SDF4 SDHB SEC13 SEC23B SEC23IP SEC24A SEC61A1 SEC61B SEC61G SEH1L SEL1L SELENBP1 SELENOW SELL SELPLG SEMA3F SEMA4D SENP3 SEPHS1 SEPHS2 SERINC5 SERP1 SERPINA1 SERPINB1 SERPINB6 SERPINB7 SERPINH1 SESN1 SETD2 SETD4 SETDB1 SF3A1 SF3B1 SF3B3 SFMBT1 SFN SFPQ SFXN3 SGCA SGCB SGPP1 SGSM2 SH2B3 SH2D1A SH3BP5 SH3TC1 SH3TC2 SHARPIN SHISAL1 SHOC2 SHQ1 SIDT1 SIDT2 SIGLEC1 SIGLEC9 SIK3 SIL1 SIRPA SIRT4 SIVA1 SKIC8 SKP1 SLC11A1 SLC16A10 SLC16A3 SLC16A6 SLC17A6 SLC1A4 SLC20A1 SLC22A17 SLC22A4 SLC25A1 SLC25A13 SLC25A15 SLC25A17 SLC26A4 SLC26A6 SLC27A2 SLC27A6 SLC28A3 SLC2A11 SLC30A1 SLC35A1 SLC35A3 SLC35B1 SLC37A4 SLC39A6 SLC48A1 SLC4A1AP SLC4A3 SLC4A8 SLC67A1 SLC67A2 SLC68A1 SLC6A13 SLC6A2 SLC6A6 SLC6A9 SLC7A11 SLC7A6 SLC8A2 SLC9A2 SLC9A7 SLC9D1 SLIRP SLK SLPI SMAD3 SMAD4 SMARCA2 SMARCA4 SMARCB1 SMARCC1 SMC4 SMG9 SMIM7 SMNDC1 SMPDL3B SMS SNAI1 SNAP25 SNAP29 SNAPC1 SNAPC3 SNCB SNCG SND1 SNF8 SNIP1 SNPH SNRNP25 SNRPB SNRPB2 SNRPD1 SNRPF SNRPN SNU13 SNX11 SNX13 SNX3 SOBP SOCS2 SOCS6 SORBS1 SORBS3 SORCS3 SORD SORL1 SOS1 SOWAHC SOX18 SOX3 SOX4 SOX9 SP110 SPAG4 SPAG5 SPAG7 SPART SPATA2 SPCS3 SPDL1 SPG11 SPG7 SPIDR SPP1 SPRY1 SPRYD7 SPSB1 SPTBN4 SPTBN5 SPTLC1 SQLE SQOR SRF SRPK3 SRPRB SRRT SRSF1 SRSF3 SRSF4 SRSF6 SRSF7 SS18 SS18L1 SS18L2 SSB SSBP1 SSBP2 SSNA1 SSR1 SSR2 SSX7 ST18 ST3GAL5 ST6GAL1 ST6GALNAC2 ST7 STAC STAG1 STAG2 STAMBP STAP2 STARD3 STARD5 STAU2 STEAP1 STEEP1 STIMATE STIP1 STK24 STK38 STK38L STK39 STK4 STMN1 STOML2 STRN4 STS STX4 STX8 STXBP1 SUCLG1 SUGCT SUGP1 SULT1A1 SULT1A2 SUN1 SUPT16H SUPT7L SUPV3L1 SUSD4 SUSD6 SUV39H1 SVEP1 SYF2 SYK SYNCRIP SYNDIG1 SYNE2 SYNRG SYT11 SZT2 TAB2 TAC3 TACC3 TAF1C TAF4B TAF5 TAF6L TANC2 TARS2 TAS2R16 TASOR2 TASP1 TATDN2 TBC1D15 TBC1D16 TBC1D30 TBC1D31 TBCD TBL2 TBP TBX21 TBXA2R TCEA2 TCEAL4 TCF25 TCF3 TCIRG1 TCN1 TCP11L1 TCTN1 TDP1 TDRD7 TDRKH TECR TELO2 TERF1 TERF2IP TERT TESK1 TESK2 TET3 TF TFCP2 TFCP2L1 TFDP1 TFE3 TFF3 TFG TGDS TGFA TGFBR2 TGFBRAP1 TGM2 TGM3 THADA THAP10 THAP11 THNSL2 THOC1 THRA THSD7A THUMPD2 TIAM1 TIMM13 TIMM17A TIMM22 TIMM50 TIMM8A TIMP2 TIPARP TIPIN TJAP1 TJP1 TK2 TKFC TLCD3A TLE2 TM2D1 TMBIM1 TMC6 TMCC1 TMCC2 TMCO1 TMED10 TMED3 TMEM115 TMEM123 TMEM126B TMEM127 TMEM131L TMEM147 TMEM14B TMEM177 TMEM183A TMEM208 TMEM214 TMEM230 TMEM259 TMEM39A TMEM40 TMEM45A TMEM53 TMEM94 TMOD3 TMPO TMPRSS4 TNFRSF10B TNFRSF11A TNFRSF12A TNFRSF14 TNFSF15 TNMD TNNI3 TNNI3K TNS1 TOMM20 TOMM34 TOP1 TOP2A TOP2B TOP3A TOP3B TOPBP1 TP53 TPD52L1 TPR TPSAB1 TPT1 TPX2 TRADD TRAF1 TRAF3IP3 TRAF5 TRAIP TRAK2 TRAM2 TRAPPC14 TREM1 TREX2 TRIAP1 TRIB3 TRIM13 TRIM14 TRIM22 TRIM23 TRIM26 TRIM27 TRIM28 TRIM45 TRIM46 TRIM52 TRIP11 TRIP6 TRMT13 TRNAU1AP TROAP TSC1 TSC22D3 TSC22D4 TSEN34 TSKU TSNAX TSPAN13 TSPAN14 TSPAN15 TSPAN3 TSPAN4 TSPAN6 TSPAN7 TSPAN8 TSPO TSPYL1 TSSC4 TTC1 TTC22 TTC33 TTK TTLL7 TTN TUBB TUBB4A TUBB4B TUBB6 TUBG1 TUBGCP2 TUT7 TXK TXLNA TXN2 TXNL4A TXNL4B TYK2 U2SURP UAP1L1 UBAC1 UBAP2 UBAP2L UBE2D1 UBE2E1 UBE2G1 UBE2L6 UBE2M UBE2S UBE2W UBE2Z UBE3B UBL3 UBQLN2 UBR2 UBR7 UBXN4 UBXN6 UCHL1 UCHL5 UCN UEVLD UFM1 UGGT2 UIMC1 ULK1 UNC119 UNC50 UNC5B UNC93A UPF3B UPK1A UQCRQ USP1 USP12 USP16 USP27X USP48 USP6NL USP7 USPL1 UTP11 UTP25 UTP3 UXS1 VAMP1 VAMP7 VARS1 VAT1 VAV3 VCL VCP VDAC2 VGF VGLL4 VKORC1 VNN1 VPS13B VPS28 VPS33B VPS35L VRK1 WASHC3 WASHC4 WASHC5 WDR12 WDR26 WDR37 WDR44 WDR45 WDR46 WDR7 WDR74 WDR77 WFDC1 WFS1 WIPF1 WNT4 WNT5A WRAP73 WWOX WWP1 XDH XPNPEP1 XPO1 XPO4 YAP1 YARS1 YBX1 YLPM1 YPEL5 YRDC YWHAB YY1AP1 ZBBX ZBED1 ZBTB22 ZBTB3 ZBTB32 ZBTB33 ZBTB43 ZBTB44 ZBTB7A ZCCHC8 ZFAND5 ZFP36 ZFP36L2 ZIC1 ZKSCAN4 ZMAT5 ZMIZ1 ZMYM2 ZMYM5 ZNF117 ZNF124 ZNF134 ZNF140 ZNF154 ZNF180 ZNF195 ZNF219 ZNF222 ZNF225 ZNF232 ZNF235 ZNF239 ZNF24 ZNF248 ZNF253 ZNF277 ZNF280D ZNF318 ZNF324 ZNF331 ZNF33B ZNF34 ZNF391 ZNF394 ZNF423 ZNF430 ZNF44 ZNF444 ZNF45 ZNF451 ZNF473 ZNF500 ZNF532 ZNF550 ZNF557 ZNF586 ZNF589 ZNF609 ZNF623 ZNF654 ZNF669 ZNF672 ZNF710 ZNF75D ZNF764 ZNF804A ZNHIT6 ZPR1 ZSCAN12 ZSCAN5A ZSCAN9 ZSWIM8 ZXDC
